Paper: PMC12736459
Gene lists read by software from the paper's tables and supplementary files (Rummagene). Names were converted to human gene symbols, whatever the organism studied; row order is not kept.

Column: pharmaceuticals-18-01892.nxml-Table_4-Gene
Genes (6): BAX BCL2 CHI3L1 HMOX1 NLRP3 TLR4
